Paper: PMC2873552
Gene lists read by software from the paper's tables and supplementary files (Rummagene). Names were converted to human gene symbols, whatever the organism studied; row order is not kept.

Column: 1471-2156-11-27-S6.XLS-CEU-specific_LD_signature-SYMBOL
Caption: the genome than the CEU (Figure 3, upper panel; Mann-Whitney U test p-value < 2.2e-1**6**)  Additional file 6The 150 genes comprising the CEU-specific LD signature  Click here for file
Genes (131): VEGFC NPAS3 PDLIM3 MAGI1 NXNL2 ELMO1 APLP2 SPINK13 SLC24A5 LGALS3BP SCHIP1 FOXA2 ITIH5 STK32B PRKCH IFI6 RGS9 MRPL46 SLC22A23 LRFN1 COL6A6 CTNND2 SLC4A4 FAM135B APBA2 NRXN3 FBN1 PRKG2 C1orf216 ID2 ALDH1A3 CACNA1C PRELID2 PDYN MYLK NSG1 SORD LAMA5 MYO1E PRDM16 SAMD4B TUBB2B KCNH7 EPHA6 GALNT5 NAALADL2 MLLT3 PDE7B LAMA2 SEPTIN9 NAA30 GABRG3 SDC2 NKAIN2 TSPEAR PRKN POU2F3 ATRNL1 ARHGAP26 OR1L6 PARD3B LRBA POPDC3 GRIK1 RAB43 TNFRSF25 UNC45A LIMCH1 MRPS18A KRTAP10-7 GMFG GNA14 ESPN WWOX OCA2 DGKI TIAM1 MICAL2 MYO3B ERC1 GALNT11 EPS8 ST14 PDE10A CA4 ANK2 LCE1C SLC12A1 ZNF510 UNC5A FAM114A1 GRIK3 LCE1B EFCAB12 FARS2 ZNF407 SCOC HERC2 MLPH MTHFD2L DOK5 ZMYM1 MRPS11 DUOX2 DBF4 SNX31 NARS2 PRDM10 AIG1 ABL1 P2RY6 POLN ERMN PHACTR1 EPB41L3 MYEF2 TVP23A ADGRD1 STX18 HDDC3 PAG1 FYB1 RFC3 COX4I1 GRIK2 CNTNAP2 EMC8 ARHGAP10 SLC18A2 ZNF710 PLEKHG5

Column: 1471-2156-11-27-S7.XLS-YRI-specific_LD_signature-SYMBOL
Caption: signatures. Mapping the selected SNPs to NCBI genes yielded 150 genes for CEU and 1**7**  Additional file 7The 170 genes comprising the YRI-specific LD signature  Click here for file
Genes (157): PLEKHG1 RGS5 USP31 TG ASTN1 AJAP1 RING1 F11R JMJD1C HASPIN CDK2AP1 CNTN5 GRIA1 HNF1B ADH1C RNGTT BHLHE40 PID1 NT5C2 TLCD4 FOXE1 SYNJ2 LRRC8E COL4A2 PIK3R1 GPR180 SIRPD NEUROD6 RAB6B DNAI7 PTPRD TM4SF4 NCK2 CUBN GALNT18 MAP2K7 APOL2 EHBP1 TMEM50B NRXN1 ARHGEF12 CPB2 ERCC2 NT5DC3 RFWD3 TMTC4 GRM8 FSTL4 ADAMTS16 CPVL RFTN1 CDC37L1 CHD1L UNC5C PCDH7 UBQLN1 CRACR2A KLC3 FKBP9 ITGAE TCERG1L ATP2C2 ZC3H6 SCMH1 TRPV1 KCNJ11 GLI3 PCP4 UQCC2 MAGI2 RET LPAR1 P2RX5 PRMT8 BBS9 TPK1 SNAPC2 ATF6 RABGEF1 CHORDC1 MCTP2 INPP5A CCM2 FRMD4A IKZF2 KIF24 EXOC4 SOX5 DPP10 TMEM248 SIRPB1 TIMM44 KCNIP1 C18orf54 CLDN16 ADAMTSL3 SERPINA1 SPON1 LIPK CSTF3 CDH19 OPCML SERPINF2 TRMO CSMD1 ABTB3 TRPM3 DLC1 AMZ1 CCPG1 RNLS C9orf78 HEMGN PRIM2 MTCL1 ADRA1A ZNF385B TACC2 PRDM2 KCNK10 SVEP1 TEK ABCC8 ANLN PREX1 SUGCT TNK2 KIF26B RNF145 KIF16B APOL1 TXNL4B NCALD CDH13 SPAG16 ZIC4 MOV10L1 ZFPM2 CTNNA3 PARD3 GRIN2B FOXP1 VSNL1 TRDN MRPS27 MAGI3 TNFSF13B DHX38 TRPS1 AKAP6 ABTB2 SLC10A7 GOLPH3L UBAP1 MCM5 DLGAP2 HIVEP2
